Paper: PMC11473156
Source: Rummagene, which extracts columns of genes from supplementary tables. Genes are given as human symbols even where the study used another organism, and not in the table's order.

Column: jci-134-176567-s225.xlsx-Table_S14-Antigen
Genes (23): CCR10, CCR3, CCR4, CCR5, CCR6, CCR7, CD19, CD2, CD27, CD28, CD4, CD8A, CTLA4, CXCR3, HAVCR2, IL7R, KLRK1, LAG3, NCAM1, PTPRC, TIGIT, TNFRSF4, TNFRSF9
